Paper: PMC7136958
Source: Rummagene, which extracts columns of genes from supplementary tables. Genes are given as human symbols even where the study used another organism, and not in the table's order.

Column: EMMM-12-e11621-s007.docx-2-ALB002-01-p-00001_Study_Results; EMMM-12-e11621-s007.docx-3-Target
Caption: kinases tested in vitro (DiscoverX scanMAXSM assay panel of 468 kinases) (Fig EV4A and **Table EV5**)  Table EV5  Click here for additional data file
Genes (13): RPS6KB1, MAPK7, CDK4, MAPK9, MAPK1, CDK5, MAPK8, MAPK15, CHUK, CDK2, MAPK3, GSK3A, GSK3B
